Paper: PMC4038319
Gene lists read by software from the paper's tables and supplementary files (Rummagene). Names were converted to human gene symbols, whatever the organism studied; row order is not kept.

Column: f1000research-3-5174.nxml--Unnamed_2
Caption: 50 ( Figure 3). The main co-stimulator molecules of this class are listed in **Table 1**  The gene names refer to the systematic names (TNF superfamily and TNF receptor superfamily)GeneTNFRSF4TNFRSF9TNFRSF7TNFRSF25TNFRSF1BTNFRSF18
Genes (6): TNFSF18 CD70 TNFSF15 TNFSF4 TNF TNFSF9

Column: f1000research-3-5174.nxml--Unnamed_4
Genes (5): CD27 TNFRSF4 TNFRSF9 TNFRSF1B TNFRSF18

Column: f1000research-3-5174.nxml--Unnamed_5
Genes (6): CD27 TNFRSF4 TNFRSF18 TNFRSF25 TNFRSF9 TNFRSF1B
